Paper: PMC6013060
Gene lists read by software from the paper's tables and supplementary files (Rummagene). Names were converted to human gene symbols, whatever the organism studied; row order is not kept.

Column: v1.xml-Table_1-Human_inhibitory_receptor-ligand_pairs
Genes (7): KIR2DL1, KIR3DL1, KIR3DL2, KIR3DL3, KLRB1, KLRG1, LILRB1

Column: v1.xml-Table_1-Unnamed_2
Genes (13): CD226, CD58, FCGR3B, KIR2DL4, KIR2DS1, KIR2DS2, KIR2DS3, KIR2DS4, KIR2DS5, KIR3DS1, KLRF1, KLRF2, NCR3
